Paper: PMC7421944
Source: Rummagene, which extracts columns of genes from supplementary tables. Genes are given as human symbols even where the study used another organism, and not in the table's order.

Column: 41467_2020_17376_MOESM21_ESM.xlsx-Suppl_Data_21_condFDR_SCP-Unnamed_11
Caption: volumes of the midbrain, pons, SCP, and medulla oblongata, respectively (Fig. 3d, Supplementary Data 14–**18**)  Supplementary Data 18
Genes (19): ANXA1 NIN KCNN3 ASTN2 GINM1 WDR17 CUL4A REST CTNND1 NOA1 PPARGC1A ACKR3 B3GAT1 KATNA1 TMEM74 DUSP6 STX8 LMX1A BAK1

Column: 41467_2020_17376_MOESM22_ESM.xlsx-Suppl_Data_22_condFDR_MED-Unnamed_11
Caption: conditions and the brainstem volumes are provided in Fig. 4a–h and in Supplementary Data **19**  Supplementary Data 19
Genes (20): COL21A1 MEGF10 SLC39A8 PLEKHM1 DRAM1 AMPD3 VCF1 IRX2 SDCCAG8 GNPTAB KIF1B SEC61G BMP6 POLR3B PMVK AFF1 NFIB CNTN2 ASTN2 HEY2

Column: 41467_2020_17376_MOESM17_ESM.xlsx-Suppl_Data_15_GWGAS_corr-Unnamed_1; 41467_2020_17376_MOESM17_ESM.xlsx-Suppl_Data_15_GWGAS_corr-Unnamed_9
Caption: volumes of the midbrain, pons, SCP, and medulla oblongata, respectively (Fig. 3d, Supplementary Data **14**)  Supplementary Data 14
Genes (63): KIF1B CHPT1 PAX3 RFX4 ANKRD28 HOXB6 NUP37 HOXB1 DRAM1 SGTB PCMT1 WNT3 SKAP1 GINM1 WASHC3 PARPBP CENPK BMP5 DLST SAMD5 HOXB2 NUP43 POLR3B KATNA1 SPPL2C FAM120A LMX1A RBBP5 IGF1 NLN CCND1 REST POLR2B PHF2 PRR15L TRPS1 VWA5B2 HNF1A MRPL1 HNRNPD MITF NYAP2 HOXB7 HEY2 PLEKHM1 GNPTAB YLPM1 ARHGAP27 RIC8B TMEM74 TCP11L2 MAPT ASTN2 PPWD1 CDK5RAP3 BMP6 HOXB5 TRIM32 LATS1 HOXB3 TRIM23 LRP11 ATF1

Column: 41467_2020_17376_MOESM18_ESM.xlsx-Suppl_Data_18_condFDR_WBS-Unnamed_11
Caption: Supplementary Data 15
Genes (39): ADORA3 PVALEF CENPW MAPT LATS1 FAF1 SAMD5 DRAM1 EGFR PAX3 ABCG2 SNX31 NCOA7 MNT CDK6 FOXO3 SGTB CENPK MOV10 PPWD1 DIP2B GRB10 ARHGAP27 IGF1 GINM1 TRPS1 CCDC91 OR9Q1 HOXD1 CYRIA EIF3H RPRD2 PTPN1 LTO1 BIN3 NUFIP2 PAPPA RASGRP3 NLN

Column: 41467_2020_17376_MOESM19_ESM.xlsx-Suppl_Data_19_condFDR_MID-Unnamed_11
Caption: Supplementary Data 16
Genes (28): HNRNPD DGKZ DLST BMP5 ANKRD28 FAM120AOS YLPM1 NUAK1 SEC61G CRB2 PHF2 DYRK1A BICD1 DNAAF5 MYO3B IGF1 NUP37 EGFR SUN1 PMCH WASHC3 PPARGC1A HIVEP3 PARPBP C12orf42 FAM120A RUNX2 IGF1R

Column: 41467_2020_17376_MOESM16_ESM.xlsx-Suppl_Data_14_GWAS_genes_corr-Unnamed_2
Caption: threshold of P < 5.4e−7 (i.e., 2.7e−6/5 volumes; Supplementary Fig. 9 and Supplementary Data **13**)  Supplementary Data 13
Genes (160): ASTN2 TCP11L2 RBP7 CRY1 MDM4 TMCC2 SCRN2 RPS6KL1 TTLL6 PGD PRDM13 NPEPPS PPWD1 CYRIA NFE2L1 HOXB3 PSEN1 TRMT11 ABCD4 CHPT1 NCOA7 EIF2D TRIM23 KLHDC8A YLPM1 TMEM81 FAXC IGF1 PLEKHG1 HOXB6 BMP6 RAET1G ULBP3 DDX1 PIK3C2B LRRN2 CENPK TPD52L1 NPC2 ZC2HC1C TMED10 KATNA1 ABCG2 NBAS MLH3 FCF1 PPP1R15B GNPTAB CLSTN1 HDDC2 HIVEP3 ASCC3 LATS1 PHOSPHO1 CRNKL1 SYCP3 SPOP GINM1 RBBP5 PRR15L TMEM263 CDK5RAP3 MTHFD1L PARPBP DLST UBE4B EGFR HINT3 CWC27 WASHC3 HOXB7 AKAP12 ISCA2 AREL1 KISS1 INSM1 CFAP61 SP2 CORT HOXB2 TXNDC5 CTNNBIP1 NEK9 USP45 CKAP4 CCNC ACYP1 ADAMTS6 CENPS-CORT HEY2 ATP5MC1 TRAPPC13 TRIM32 ULBP2 SNX11 NUAK2 POLR3B BANK1 MYBPC1 ZBED6 SLC41A1 SGTB NFASC PCMT1 HOXB8 MTERF2 CNTN2 SVBP PHF2 SREK1IP1 PPIL4 TTC27 CBX1 PM20D1 SEC61G LRP11 HOXB5 RNF217 FMOD HOXB1 PROX2 ZC3H11A PAPPA MTOR KIF1B UBE2Z TMEM201 CPEB2 COL21A1 NUP43 RAB23 PNPO PMCH DSTYK RIC8B MRPL10 CCND1 FAM120AOS PCTP SHLD3 CENPW HOXB9 VRTN PGF RFX4 ARL1 ULBP1 RASGRP3 NLN DRAM1 SKAP1 DDHD1 HOXB4 SIM1 NUP37 MYEOV EIF2B2 SLC39A8 RAET1E FAM120A

Column: 41467_2020_17376_MOESM20_ESM.xlsx-Suppl_Data_20_condFDR_Pons-Unnamed_11
Caption: Supplementary Data 17
Genes (51): WDFY3 POLR3B HEY2 PARPBP HIVEP3 SCAI EIF2AK1 KIF1B PHF2 ANKRD28 IGF1R CNTN2 HOXB1 COL21A1 NFIB KCNH1 CFAP61 GALNT14 AGAP1 PRDM13 MEGF10 DRAM1 NUAK2 BMP5 BMP6 HMGCLL1 GNPTAB FAM120A SHROOM3 IRX2 ARMC2 KCNK2 MRAS KCNN3 POU3F2 MTX2 GRID1 ASTN2 CCND1 F11R CTRB1 PLEKHM1 ALPK2 MICB PCTP BRWD1 IRAG1 SDK1 HOXB2 USP42 DSCAM

Column: 41467_2020_17376_MOESM15_ESM.xlsx-Suppl_Data_13_GWGAS-Unnamed_1; 41467_2020_17376_MOESM15_ESM.xlsx-Suppl_Data_13_GWGAS-Unnamed_9
Caption: and detected 87 unique genes across the brainstem volumes (Fig. 2 and Supplementary Data **11**)  Supplementary Data 11
Genes (83): GINM1 SKAP1 HNF1A HOXB7 RPS6KL1 REST LMX1A SGTB PARPBP PPWD1 NOA1 PRR15L KIF1B PKD2 CCND1 HNRNPD DRAM1 CKAP5 CAMK2N2 LRP11 NUP37 BMP6 LIMA1 MITF RFX4 LATS1 RBBP5 SESN1 PROX2 PCMT1 NF1 NLN BICD1 PAPPA CDK5RAP3 BMP5 CHPT1 IGF1 WNT3 HEY2 TRIM23 MOV10 POLR2B SPPL2C TCP11L2 CNTN2 PAX3 NYAP2 TRIM32 ARHGAP27 HOXB1 TMEM74 HOXB6 SAMD5 ATF1 RIC8B HIVEP3 FAM120A ANKRD28 HOXB2 TRPS1 KATNA1 CDK6 DLST MRPL1 YPEL2 HOXB3 WASHC3 VWA5B2 PLEKHM1 MAPT HOXB5 ANP32E POLR3B YLPM1 GNPTAB PHF2 NUP43 CENPK ECE2 ASTN2 TRAPPC13 CSTPP1

Column: 41467_2020_17376_MOESM14_ESM.xlsx-Suppl_Data_12_GWAS_genes-Unnamed_2
Caption: 25 of the genes were implicated by three strategies (Fig. 1d, and Supplementary Data **10**)  Supplementary Data 10
Genes (270): DRAM1 PAPPA YLPM1 PCTP MINDY1 CNTN2 STH NUP43 CTNNBIP1 ARL17A CTSS TRMT11 ULBP1 ISCA2 PLEKHG1 SEC61G TARS2 EMC9 NCOA7 DYRK1A CORT FCF1 MTHFD1L UBE2Z DBF4B AP1G2 FMOD VRTN BMP6 SREK1IP1 ZC2HC1C SIM1 ASCC3 BMP4 SCRN2 CENPK TMEM165 SLC9B1 PPP1R15B REST FOXJ3 TMEM81 HOXB6 CA14 CBX1 TSSK4 RABGGTA KATNA1 HOXB7 EIF2D TPD52L1 SPP1 AREL1 LRRN2 DCAKD DHRS2 GINM1 TMEM263 PRUNE1 MTOR PABPN1 LATS1 HIGD1B SCNM1 ARHGAP27 SPMAP2L CHAF1B NPC2 ASTN2 RPS6KL1 PGF RAET1E SHLD3 MYEOV DDX1 WNT4 MLH3 SKAP1 ECM1 HOXB1 IGFBP7 PPAT HNRNPD DCAF11 PCK2 NUAK2 SPPL2C RFX4 SGTB PSMG1 PARPBP ABCG2 HOXB4 PRR15L PM20D1 PI4KB CDC42 NMT1 C1orf54 WNT9B TMEM201 NOA1 CWC27 ATP5MC1 KLHDC8A PAICS HEXIM2 HINT3 HOXB8 POLR2B DLST PSME2 FMNL1 CRNKL1 ADAMTSL4 CFAP61 LRRC37A3 CCDC43 ALDH9A1 SLC41A1 SCD5 MAPT TMCC2 HIVEP3 ZBED6 DDHD1 IPO4 CDK5RAP3 NFE2L1 SP2 RAET1G NFKB1 NPEPPS HOXB2 HMGCLL1 MRPS21 DSTYK PMCH C1QC SPATA32 CHPT1 EFCAB13 PNPO RNF31 ECE1 HOXB9 ACYP1 VPS26C HOXB3 PHF2 NRL SVBP SNX11 FZD2 FAXC TMCO1 HOXB5 SYCP3 TTC27 PKD2 BMP5 CRY1 TRIM23 NOP9 HSD17B11 TMED10 KIF1B NLN NUP37 HEY2 EPHB2 PPIL4 COQ2 COL21A1 DNAAF19 PROX2 CPNE6 REC8 PSEN1 UBE4B FAM120A EGFR CPEB2 LMX1A MLLT11 LRP11 FAM187A INSM1 CLSTN1 HDDC2 CENPS-CORT IRF9 TXNDC5 TMOD4 JPH4 SF3B4 LRRC37A2 SPOP KANSL1 CIART MYL4 RNF217 TRIM32 ARNT ENSA GOLPH3L TM9SF1 FAM120AOS TIPE2 CKAP4 ANXA9 WNT3 PIK3C2B CRHR1 GNPTAB DHRS1 C1orf56 RBBP5 LTB4R ABCD4 RPRD2 CCNC NBAS POGZ C1QB PGD POLR3B C17orf58 CENPW ULBP2 EIF2B2 ZC3H11A EFTUD2 TRAPPC13 ADAMTS6 MTMR11 MDM4 CARMIL3 CIDEB MTERF2 ARL1 PPWD1 IGF1 PCMT1 BDH2 NSF RAB23 CERS2 CTSK CYRIA NEK9 PRDM13 SLC39A8 VPS45 USP48 WASHC3 NFASC USP45 RASGRP3 RAP1GAP LRRC37A AKAP12 ULBP3 BANK1 PHOSPHO1 ARL17B RIC8B PLEKHM1 MRPL10 TCP11L2

Column: 41467_2020_17376_MOESM23_ESM.xlsx-Suppl_Data_23_conjFDR-Unnamed_13
Caption: Supplementary Data 20
Genes (56): KCNN3 KANSL1 TRPS1 C12orf42 PROX2 GIGYF2 BIN3 PLEKHM1 PPARGC1A SYT4 IGSF9B ARHGAP27 DUSP6 PBX4 DRAM1 NUAK1 DPH5 HLA-DQA1 IGF1R AGAP1 ATF1 NEGR1 GET4 MAPT DGKZ KIF20B SFXN2 SLC39A8 MEGF10 EIF4G3 GBE1 MITF BAK1 BCL2L1 CADPS CNTN4 CAPZA1 RASIP1 SND1 NEK4 DAGLA AKT3 ZDHHC21 FAF1 DYRK1A SLC16A10 CNTN2 ZNF521 ZC3H14 SDCCAG8 FAM167A RERE TOX3 VAC14 YLPM1 SLC45A3

Column: 41467_2020_17376_MOESM5_ESM.xlsx-Suppl_Data_2_Discovery_GWAS-Unnamed_13
Caption: SNP-based heritability estimated using genome-wide complex trait analysis (GCTA) v**1**  Supplementary Data 1
Genes (27): NFIB RPRD2 LMX1A DYRK1A WASHC3 BMP5 PRDM13 PAPPA CNTN2 HMGCLL1 COL21A1 BMP6 DRAM1 LATS1 RASGRP3 PCTP TRAPPC13 SLC39A8 ASTN2 FAM120A CENPW HEY2 PHF2 CFAP61 HIVEP3 KIF1B ABCG2

Column: 41467_2020_17376_MOESM8_ESM.xlsx-Suppl_Data_5_GWAS_Corr-Unnamed_13
Caption: statistical threshold of P < 1e−8 (corrected for analyses of 5 volumes), there were **4**  Supplementary Data 4
Genes (22): TRAPPC13 PCTP ABCG2 PHF2 PAPPA FAM120A COL21A1 SLC39A8 CFAP61 HIVEP3 PRDM13 NFIB CENPW DRAM1 WASHC3 ASTN2 LATS1 HEY2 RASGRP3 BMP6 KIF1B CNTN2
